Gene lists read by software from the paper's tables and supplementary files (Rummagene). Names were converted to human gene symbols, whatever the organism studied; row order is not kept.

Genes (35): TIGIT, PDCD1LG2, CD40LG, CD86, CD244, VSIR, TNFSF15, CD200, LAIR1, VTCN1, CD276, TNFRSF9, PDCD1, CD28, ICOS, LGALS9, TNFSF9, TNFRSF25, CTLA4, CD44, TNFSF14, NRP1, HHLA2, LAG3, CD70, TNFRSF18, CD48, CD27, CD40, CD200R1, TNFSF4, CD274, TNFRSF4, IDO1, TNFRSF14
Column: Table_2.xlsx-s1-gene
Caption: candidate lncRNAs related to tumor-infiltrating lymphocytes (TIL) were identified by Pearson’s correlation analysis ( **Supplementary Table S2**)  Click here for additional data file

Paper: PMC9730408
